Paper: PMC11075187
Gene lists read by software from the paper's tables and supplementary files (Rummagene). Names were converted to human gene symbols, whatever the organism studied; row order is not kept.

Column: 12931_2024_2833_MOESM1_ESM.docx-0-Antibody
Genes (8): CD27, CD28, CD4, CD8A, CTLA4, FAS, IL7R, PDCD1
